Source: Rummagene, which extracts columns of genes from supplementary tables. Genes are given as human symbols even where the study used another organism, and not in the table's order.

Genes (17): CD36 SOCS1 TAB2 MAP2K1 MAP3K13 MYD88 E4F1 IL20RB IL21R SNX8 PDGFA PIK3R1 PROCR PECAM1 TLR5 AP3B1 ADIPOQ
Column: main.nxml--Gene_name
Caption: DNA Polymerase. The list of the selected genes and their primers is presented in **Table 2**  The list of selected genesPIK3R1AP3B1CD36MYD88TLR5TAB2CCRN4L (NOCT)MAP3K13ADIPOQPROCRMAP2K1SNX8E4F1PDGFASOCS1IL21RIL20RBPECAM1

Paper: PMC8458985
